Paper: PMC6557281
Source: Rummagene, which extracts columns of genes from supplementary tables. Genes are given as human symbols even where the study used another organism, and not in the table's order.

Column: v1.xml-Table-Number_of_affected_relatives
Genes (5): BRCA1 BRCA2 CDKN2A PALB2 STK11
